Gene lists read by software from the paper's tables and supplementary files (Rummagene). Names were converted to human gene symbols, whatever the organism studied; row order is not kept.

Genes (26): ACTA2, CDH1, CDH2, COL1A1, COL3A1, COL4A1, DSC3, DSG3, DSP, FN1, KRT18, KRT8, KRT9, LAMA5, LAMB1, MUC1, OCLN, S100A4, SDC1, SNAI1, SNAI2, TJP1, TWIST1, VIM, ZEB1, ZEB2
Column: mmc6.xlsx-Sheet1-Gene
Caption: 4 (W4) and week 7 (W7) cystic compartments for D, mesenchymal marker (see also: **Table S6**)  Table S6. Mesenchymal and epithelial marker, related to Figure 5D-E

Genes (12): CDH1, COL3A1, CTNNBL1, DSC2, DSP, FN1, LAMA5, LAMB1, OCLN, S100A4, SNAI2, TJP1
Column: mmc6.xlsx-Sheet1-Genes
Caption: 4 (W4) and week 7 (W7) cystic compartments for D, mesenchymal marker (see also: **Table S6**)  Table S6. Mesenchymal and epithelial marker, related to Figure 5D-E

Genes (49): ACTB, ANXA1, ANXA2, ANXA6, ATP5F1A, CKAP4, DDOST, EEF1A1, GANAB, H1-2, H1-3, H1-5, H2AC20, H2AC21, H2AX, H2AZ1, H2BC18, H4C8, HNRNPA1, HNRNPA2B1, HNRNPC, HNRNPK, HSP90B1, HSPA5, IDH2, LMNA, LMNB1, MACROH2A1, MCFD2, MYH10, MYH9, P4HA1, P4HB, PDIA3, PDIA6, RPN1, S100A11, SERPINH1, SFN, SLC2A3, TUBA1A, TUBA4A, TUBB, TUBB4B, VIM, YWHAB, YWHAE, YWHAG, YWHAZ
Column: mmc3.xlsx-CommonProteins_Day28_Perc98-Gene_Name
Caption: abundant proteins suggest that cells in the 3D-cysts have various fate potentials (Figure 5B, **Tables S3**)  Table S3. Mass spectrometry for tissue enrichment, related to Figure 5B-C

Genes (40): ANXA1, ANXA2, ANXA6, ATP5F1A, CANX, CKAP4, EEF1A1, FLNA, H1-2, H1-3, H1-5, H2AC20, H2AC21, H2AX, H2AZ1, H2BC18, H3-4, H4C8, HNRNPA1, HNRNPA2B1, HSP90AB1, HSP90B1, HSPA5, HSPA6, HSPB1, LMNA, LMNB1, MYH10, P4HA1, PDIA3, PDIA6, PPIB, RPL17, RPN1, SERPINH1, TUBA1A, TUBA4A, TUBB, VIM, YWHAZ
Column: mmc3.xlsx-CommonProteins_Day45_Perc98-Gene_Name
Caption: abundant proteins suggest that cells in the 3D-cysts have various fate potentials (Figure 5B, **Tables S3**)  Table S3. Mass spectrometry for tissue enrichment, related to Figure 5B-C

Paper: PMC9250027
